Paper: PMC3166977
Gene lists read by software from the paper's tables and supplementary files (Rummagene). Names were converted to human gene symbols, whatever the organism studied; row order is not kept.

Column: NIHMS307675-supplement-11.xlsx-Sheet1-Unnamed_2
Caption: from primary tumours were non-fibroblastic and expressed reduced levels of mesenchymal markers (Fig. 5d, **Supplementary Table S2**)
Genes (211): ABCA6, ABRACL, ACTG2, ADAM19, ADAM33, ADAMTS14, AK5, AMIGO2, ANO4, APBB1IP, APCDD1, APOL1, ARHGEF6, ASS1, ATF3, ATG4A, BCL2A1, BHLHE40, BST2, BTN3A3, C1D, C1R, C1RL, C1S, CASP1, CCL20, CCN4, CD82, CDH2, CDK8, CFB, CFH, CH25H, CLOCK, CMPK2, COL3A1, COL6A2, CORO1C, CRIM1, CSF1, CTSO, CXCL1, CXCL10, CXCL3, CXCL8, CYP4V2, DCN, DDB2, DENND2A, DEPDC1, DHX58, DKK2, DPP4, DTX3L, EBF1, EBF2, EDNRA, ERCC6, ESM1, FAM167A, FAM20A, FAXDC2, FBLN7, G2E3, GALNT16, GBP2, GUCY1A2, GUCY1B1, GULP1, HERC6, HGF, HLA-E, HLA-F, HSD3B7, HSPA1A, HSPA1B, HTRA3, ID1, ID3, IFI27, IFI35, IFI44, IFI44L, IFI6, IFIH1, IFITM1, INHBA, INPP5A, ITGA10, ITGA2, ITGA6, JAM3, JUNB, JUND, KCNQ5, KIF14, KITLG, KRTAP1-5, KRTAP2-1, KRTAP2-4, LGALS3, LGALS3BP, LNX2, LOXL4, LRIG1, LRP12, MAN1A1, MAPK8, MAPRE3, MASP1, MB21D2, MBOAT2, ME1, ME3, MET, MFAP4, MUC1, MX1, MX2, MYCT1, NAV3, NCEH1, NDRG1, NEDD4L, NEXN, NFKBIA, NIPAL3, NMT2, NQO1, NR4A2, NR4A3, NRIP1, NRIP3, OAS1, OAS3, OCRL, ODC1, OLFML3, PALS1, PAPSS2, PARP12, PARP14, PARP9, PBX3, PDGFRB, PGA3, PGA4, PGA5, PGM2, PHACTR2, PLAAT4, PLEKHA2, PLSCR1, PLXNA2, PODN, POLR3G, POP1, PPL, PREX1, PRPS1, PSMB9, PTGFR, PTPN22, PTPRJ, RBM24, RNF157, RPS6KA2, RPS6KA6, RSAD2, S100A4, SAMD9L, SCFD2, SCG2, SEMA3D, SERPINF1, SLC15A3, SLC1A3, SLC38A1, SLC4A4, SLC7A11, SLC8A1, SLIT3, SOD2, SPATS2, SPRY1, SPRY2, ST8SIA1, STAT2, STC2, SYTL3, TAP1, TAPBPL, TFAP2A, TLR3, TMEM156, TMEM38B, TNFSF10, TRANK1, TRIB2, TRIM22, TRPA1, TXNRD1, UBA7, UBASH3B, UNC5B, USP18, VCAN, VWA5A, WSB2, XAF1, ZFP36

Column: NIHMS307675-supplement-10.xlsx-Sheet1-Unnamed_2
Caption: several involved in tumorigenesis and several cancer biomarkers, whereas many tumour suppressors were downregulated (**Supplementary Table 1**)
Genes (218): ABCA1, ABCB8, ABCC9, ABI3BP, ADAM12, ADGRG6, AIG1, ANGPT1, ANK3, ANKRD1, ANXA2, AOX1, APH1B, ARHGDIB, ASNS, ATF3, ATP8B1, BCAT1, BDKRB1, BGN, BHLHA9, BTG2, C1GALT1C1, C1R, C1S, C3, CABLES1, CACNA1C, CAMK1G, CAP2, CASZ1, CCBE1, CCL5, CD82, CDH10, CDH9, CFH, CHORDC1, CITED2, CLGN, CLN8, COL6A1, COL6A3, COL7A1, COQ3, CPA4, CRACR2A, CRISPLD2, CRYZ, CSTF3, DCN, DDB2, DDIT4, DGKA, DPH5, DPY19L2, DPYSL2, DSP, DZIP3, EDIL3, EGR1, ETV1, ETV4, EVI2B, FAM171B, FAP, FCF1, FCRLA, FDXR, FIG4, GABBR2, GALNT5, GATA6, GFPT2, GLA, GLIS3, GLT8D2, GPD1L, GSTA4, H2AC20, H2AC25, H2AC4, HACD4, HDDC2, HERC6, HLA-A, HLA-B, HTRA1, ID4, IDUA, IFI44, IFIT1, IGFBP3, IL13RA2, IL33R, IL7R, INSL4, ITGB3, JMJD6, KCNC4, KCNJ2, KCNK2, KCTD11, KDM7A, KRTAP4-12, KRTAP4-8, LAYN, LDAF1, LGALSL, LGR4, LIF, LIPA, LRCH2, LRRFIP1, MAB21L1, MAP1A, MATN2, MCAM, MCM6, ME1, METTL15, MFSD2A, MILR1, MLLT6, MLPH, MMP1, MMP3, MNS1, MPP1, MR1, MROH1, MSR1, NCAM2, NCKAP1L, NEDD4L, NEMP2, NPFF, NR1D1, NR1D2, NR5A2, NTM, NUS1, OCLN, OLFML3, OSTN, PAPSS2, PARP9, PCDH18, PCDH7, PCOLCE2, PDE12, PECR, PLA2G4A, PLAT, PLSCR4, PMEPA1, POLR3G, PPP1R15A, PPP4R4, PRKAR2B, PRXL2C, PTGS2, PTPN22, PTX3, RALBP1, RIGI, RPIA, RPL26, RWDD2B, SACK1G, SCD, SCNM1, SEC23B, SEMA3D, SERPINB2, SERPINB7, SESN2, SHISA3, SHTN1, SKIL, SLC1A4, SLC38A4, SLC39A8, SLC7A14, SLC7A5, SLC8A1, SMAD7, SPHK1, SUV39H2, SYT11, TBC1D2, TDRD7, TFAP2B, TFPI2, TGFB1, TGFBI, TIAM1, TIMP3, TMEFF2, TMEM123, TMEM128, TMEM14A, TNIK, TP53INP1, TRIM55, TRIML2, TTC13, UCHL1, VIPR2, VLDLR, WDR74, XCR1, YY1AP1, ZC3H6, ZCCHC14, ZCCHC7, ZNF185, ZNF623
